Paper: PMC7286899
Source: Rummagene, which extracts columns of genes from supplementary tables. Genes are given as human symbols even where the study used another organism, and not in the table's order.

Column: 41598_2020_Article_66469.nxml--Gene_Name
Caption: We thus compared transcript expression between 2 different groups: T2**1**  List of the 63 genes showing the same regulation profile between groups A (T21-BCF versus C-BC) and B (T21-BCF versus T21-BC)ENSG00000172673ENSG00000160654ENSG00000277734ENSG00000133574ENSG00000133561ENSG00000179144ENSG00000171115ENSG00000038274ENSG00000101577ENSG00000143515ENSG00000140471ENSG00000117748ENSG00000275066ENSG00000162777ENSG00000176390ENSG00000162702ENSG00000137449ENSG00000163625ENSG00000116786ENSG00000100284ENSG00000123384ENSG00000157593ENSG00000177989ENSG00000158062ENSG00000118689ENSG00000104885ENSG00000136603ENSG00000130340ENSG00000113916ENSG00000078804ENSG00000039523ENSG00000197063ENSG00000162734ENSG00000130164ENSG00000069399ENSG00000116809ENSG00000137331ENSG00000102225ENSG00000137177ENSG00000167962ENSG00000117139ENSG00000077150ENSG00000165959ENSG00000204634ENSG00000132326ENSG00000105321ENSG00000197122ENSG00000112715ENSG00000196576ENSG00000187164ENSG00000134030ENSG00000198752ENSG00000179604ENSG00000149418ENSG00000137216ENSG00000160789ENSG00000176170ENSG00000076604ENSG00000171105ENSG00000125733ENSG00000149131ENSG00000160325ENSG00000130202
Genes (63): ATP8B2, BCL3, BCL6, CACFD1, CCDC9, CD3G, CDC42BPB, CDC42EP4, CDK16, CIMAP1B, CLMN, CPEB2, CRLF3, CTIF, DENND2D, DOT1L, FOXO3, GIMAP4, GIMAP6, GIMAP7, GIMAP8, IER3, INSR, KDM5B, KIF13A, LDLR, LINS1, LMNA, LPIN2, LRP1, MAFG, MAT2B, NCOR2, NECTIN2, NFKB2, PEA15, PER2, PLEKHM2, PLXNB2, RIPOR1, RPA2, SERPING1, SHTN1, SKIL, SLC35B2, SNX9, SPHK1, SRC, ST14, SYNRG, TBC1D8, THEMIS, TMEM63B, TOM1, TP53INP2, TRAF4, TRIP10, UBXN11, VEGFA, WDFY3, ZBTB17, ZNF281, ZNF598

Column: 41598_2020_Article_66469.nxml--Ensembl_Id
Genes (62): ATP8B2, BCL3, BCL6, CACFD1, CCDC9, CD3G, CDC42BPB, CDC42EP4, CDK16, CIMAP1B, CLMN, CPEB2, CRLF3, CTIF, DENND2D, DOT1L, FOXO3, GIMAP4, GIMAP6, GIMAP7, GIMAP8, IER3, INSR, KDM5B, KIF13A, LDLR, LINS1, LMNA, LPIN2, LRP1, MAFG, MAT2B, NECTIN2, NFKB2, PEA15, PER2, PLEKHM2, PLXNB2, RIPOR1, RPA2, SERPING1, SHTN1, SKIL, SLC35B2, SNX9, SPHK1, SRC, ST14, SYNRG, TBC1D8, THEMIS, TMEM63B, TOM1, TP53INP2, TRAF4, TRIP10, UBXN11, VEGFA, WDFY3, ZBTB17, ZNF281, ZNF598
